Paper: PMC11031201
Source: Rummagene, which extracts columns of genes from supplementary tables. Genes are given as human symbols even where the study used another organism, and not in the table's order.

Column: v319.xml-Table_1-Gene_name
Genes (16): PCDH11Y USP9Y ZFY VCY RBMY1A1 KDM5D SRY NLGN4Y TSPY3 EIF1AY BPY2 TGIF2LY CDY1 DDX3Y DAZ1 UTY
